Gene lists read by software from the paper's tables and supplementary files (Rummagene). Names were converted to human gene symbols, whatever the organism studied; row order is not kept.

Genes (15): ACTB ALKBH5 COL12A1 CTHRC1 DICER1 E2F1 EEF1A1 FN1 FTO HPRT1 LRRC15 MMP1 MYC SMARCD3 TNC
Column: FEBS-292-2688.nxml-Table_1-Gene

Genes (29): ATP1A1 CALM1 CNBP COL5A1 DLGAP4 EIF5 FARSB FOXM1 HK1 HSP90AA1 INCENP IPO9 LOXL2 MAN2B2 MED1 MRPL19 PDCD6IP PKP4 RFWD3 SEPTIN11 SMAD3 SPAG9 SRP68 SRRM2 STARD7 TMEM123 TUBB4B USP39 ZNF146
Column: FEBS-292-2688-s001.pdf-0-SPTAN1; FEBS-292-2688-s001.pdf-0-ENSG00000197694

Genes (31): AMD1 BAZ1B BCAT1 CALM3 CAPZB CDC37 DSG2 EMP1 FKBP10 GCN1 ITGAV JUN LRBA MAP4K5 PPP1CC PRRC2B PSMC3 RAB1B RANBP1 RBPJ SEH1L SLC39A9 SMC1A SPR SPTBN1 TIMM50 TMED10 TNKS2 TOPBP1 XPO1 YAP1
Column: FEBS-292-2688-s001.pdf-1-AXL

Genes (30): AMD1 BAZ1B BCAT1 CALM3 CAPZB CDC37 DSG2 EMP1 FKBP10 GCN1 ITGAV JUN LRBA MAP4K5 PPP1CC PSMC3 RAB1B RANBP1 RBPJ SEH1L SLC39A9 SMC1A SPR SPTBN1 TIMM50 TMED10 TNKS2 TOPBP1 XPO1 YAP1
Column: FEBS-292-2688-s001.pdf-1-ENSG00000167601

Genes (31): ANTXR1 ATP2B1 BRMS1 CAPNS1 CCN2 CLINT1 CRCP CSE1L FHOD1 GRB2 INTS6 KDELR1 KIF11 KRT80 MEPCE MSI2 NCOA6 NOP56 OGDH PAFAH1B2 PPFIBP1 RBSN SMURF2 SPRING1 TM7SF3 TPR TRIP12 TUBA1C WAPL ZMIZ1 ZNF664
Column: FEBS-292-2688-s001.pdf-2-ELMSAN1; FEBS-292-2688-s001.pdf-2-ENSG00000156030

Genes (31): AIRIM AP1G1 BRK1 BTF3L4 CAPN1 CCDC6 CRY1 IST1 KCNAB2 LARP4B MAPK12 MSN NDC1 NIP7 NOL8 NRAS PAK2 PPIB PPRC1 PRKAR2A RRM1 SELENON SET SRPK1 STEAP3 TMEM164 TOR1AIP1 UBE2E3 WSB2 WWC2 ZW10
Column: FEBS-292-2688-s001.pdf-3-SVIL; FEBS-292-2688-s001.pdf-3-ENSG00000197321

Genes (31): ALDH1B1 ALG12 ARAF BCCIP CAT CGGBP1 CHSY1 CKAP2L CNN3 CSNK1E FTL GEMIN5 GRPEL1 GTF2I HIGD1A LARP4 MICAL2 MMS22L POFUT1 PRSS23 PTPN11 RANGAP1 SACK1G SMU1 STAMBPL1 TAOK1 TIMELESS TMED2 TSPAN3 UBA2 VCPIP1
Column: FEBS-292-2688-s001.pdf-4-TRAPPC8; FEBS-292-2688-s001.pdf-4-ENSG00000153339

Genes (31): ANKIB1 BRD1 CANT1 CDC42EP4 CENPO CLIP1 COPS2 COX4I1 DOCK1 EPHA2 EXOC7 FOSL2 FRMD6 HSPA5 IL4R LRRC20 MAGEB2 MCM5 MORF4L1 NEDD4 NEO1 PFAS POLR2D POLR2G RIPK1 SAMHD1 SCAMP2 SMC2 SMYD4 SOS1 TASOR2
Column: FEBS-292-2688-s001.pdf-5-MAT2A; FEBS-292-2688-s001.pdf-5-ENSG00000168906

Genes (31): ARHGAP12 CAMSAP2 CBX5 CTCF CTSA CUL3 ETS1 FKBP4 FURIN GID8 GNA15 IMPDH2 IPO8 KHDRBS1 MAF1 MIEF1 NDUFS2 NEK2 PPP4R3B PRMT3 R3HDM1 RCN1 RNPEP RPL7L1 RPS23 SLC38A12 TOE1 U2AF2 VPS13C WBP2 ZHX3
Column: FEBS-292-2688-s001.pdf-6-GTF2A1; FEBS-292-2688-s001.pdf-6-ENSG00000165417

Genes (30): AAK1 ALG3 ARPC4 BLTP1 CHML CTNNAL1 DERL2 EPHB4 ERLIN2 FANCI GMNN IPO13 IWS1 KANSL3 KARS1 LAMC1 MADD MED15 NUCKS1 NUP210 PANK3 PPIG SETD3 SHOC2 SMG1 SPATS2L TARDBP TBC1D2B TEX2 TOR1AIP2
Column: FEBS-292-2688-s001.pdf-7-DDA1

Genes (31): AAK1 ALG3 ARPC4 BLTP1 CHML CNOT2 CTNNAL1 DERL2 EPHB4 ERLIN2 FANCI GMNN IPO13 IWS1 KANSL3 KARS1 LAMC1 MADD MED15 NUCKS1 NUP210 PANK3 PPIG SETD3 SHOC2 SMG1 SPATS2L TARDBP TBC1D2B TEX2 TOR1AIP2
Column: FEBS-292-2688-s001.pdf-7-ENSG00000130311

Genes (31): ADAM9 AP1M2 ARID5B ASB1 BPNT1 CD276 CDCA7L CLPX COA1 DHFR EHD4 GLS GPD2 HEXIM1 HMGXB3 LRRC58 MAP7D3 MIB1 MRGBP NFAT5 PTPN3 SHCBP1 SLC25A37 SLC7A6 SMARCAD1 SRSF8 TBC1D4 TMX1 USP19 ZMYND11 ZNF562
Column: FEBS-292-2688-s001.pdf-8-MTBP; FEBS-292-2688-s001.pdf-8-ENSG00000172167

Genes (31): ANO10 BAG5 BICC1 BTAF1 CCDC14 CENPU CHTF8 CMTR1 CNOT8 CRELD2 CRTC2 CTBP1 DEK DOK1 H3-3A IVNS1ABP LPGAT1 LRCH1 MAEA MNAT1 MUS81 NAA15 POLD1 PPIP5K2 PPP2R5C PPP4R1 PRXL2A RPRD2 TAF2 TMEM115 TRIM14
Column: FEBS-292-2688-s001.pdf-9-CDC73; FEBS-292-2688-s001.pdf-9-ENSG00000134371

Genes (30): ACTR10 AKT1S1 ALKBH5 ARHGAP31 ATIC CASP8AP2 CDC7 DNAJC21 EPS15L1 EXOC6B G3BP1 GBE1 GPS1 LATS2 MAP4 MECOM MIGA1 MXRA7 NECAP1 PGM2 PHF20L1 QSER1 ROBO1 RRP7A SNX5 SOAT1 ST13 STAT6 TBC1D1 TMEM33
Column: FEBS-292-2688-s001.pdf-10-MTCL1

Genes (31): ACTR10 AKT1S1 ALKBH5 ARHGAP31 ATIC CASP8AP2 CDC7 DNAJC21 EPS15L1 EXOC6B G3BP1 GBE1 GPS1 LATS2 LTBR MAP4 MECOM MIGA1 MXRA7 NECAP1 PGM2 PHF20L1 QSER1 ROBO1 RRP7A SNX5 SOAT1 ST13 STAT6 TBC1D1 TMEM33
Column: FEBS-292-2688-s001.pdf-10-ENSG00000168502

Genes (31): AFF1 ANXA2 ATP6V1H BASP1 BMI1 CCDC80 CTR9 CYB5B DHX33 GRHPR KCMF1 LMNB1 MAZ MCTS1 PCID2 PEG10 PHC2 PSMC3IP PYCR2 S100A16 SLC7A11 SYDE1 TAOK3 TCERG1 TMEM127 TNS3 TRMT112 TSC22D1 URI1 VAMP8 WASF3
Column: FEBS-292-2688-s001.pdf-11-SCRN1; FEBS-292-2688-s001.pdf-11-ENSG00000136193

Genes (31): ADRM1 ARMC1 ATP6V1C1 BRI3BP CBFB CHD3 CKAP4 CLPTM1L COXFA4 CREB3L2 CTSB ERG28 FBXO9 GNAQ MAST2 MYO1B MZT1 NAA30 NOSIP NUP93 PANX1 PCNA PERP POLD3 PRELID1 PRNP RECQL4 RFC5 SLC35A3 STAC TEAD4
Column: FEBS-292-2688-s001.pdf-12-GPSM2; FEBS-292-2688-s001.pdf-12-ENSG00000121957

Genes (31): AGO1 C11orf68 C5orf24 CD164 CD81 CNP DEPDC1B ELOA GOSR1 GPAT3 H2AZ1 HDAC6 IARS2 IGSF3 ILK KCTD3 NOB1 PLPBP PSMF1 PTAR1 PTMA RFC4 RPRD1A SLBP SNRPB SNX30 TBC1D16 TIMP3 TMEM230 UTP6 XYLT2
Column: FEBS-292-2688-s001.pdf-13-EVPL; FEBS-292-2688-s001.pdf-13-ENSG00000167880

Genes (30): ARF1 ASH2L CAMK2D CRTAP DDAH1 DDHD2 DSN1 ENAH FKTN GRK6 GTPBP1 HOOK3 ITGA5 LAYN MBD2 MCM3 MYL12A NBN PELP1 PLIN2 PLP2 PPP1R15B QSOX2 RNF167 RTF2 SLC35E2B TMEM14B TNFRSF21 TYMS WDHD1
Column: FEBS-292-2688-s001.pdf-14-SMC5; FEBS-292-2688-s001.pdf-14-ENSG00000198887

Genes (31): AMBRA1 C1orf52 COL4A1 COL4A2 CPNE1 CTDSPL2 FADS2 GALNT14 HEXB ISOC1 JARID2 LARS2 LHFPL6 LMBRD2 MANBAL MON1B MORC3 NIBAN1 NSD2 PFDN2 POLR3H RRM2 RSPRY1 SLC35E1 SLC39A8 SLC5A3 SUZ12 TOLLIP UGP2 VANGL1 WTAP
Column: FEBS-292-2688-s001.pdf-15-BRCA1; FEBS-292-2688-s001.pdf-15-ENSG00000012048

Genes (31): AIP ARHGAP18 ARHGDIB BID CLCN4 DHTKD1 DOT1L FAM91A1 GDI1 GLRX3 GMIP GPN2 KRT7 MCM4 MTX2 NCOA2 NUTF2 ODC1 PBDC1 PIGG PTPN2 RARS1 RIC8B RNF111 SPAG7 TIMM13 TOMM5 TTC7A UBLCP1 ZKSCAN5 ZMPSTE24
Column: FEBS-292-2688-s001.pdf-16-REST; FEBS-292-2688-s001.pdf-16-ENSG00000084093

Genes (31): ACOX1 ANKRD1 ARL6IP5 ATP11A ATP5PD BTBD10 BTBD2 CD68 DOCK6 DUT ERO1A FDPS GATAD1 GCC2 ITFG1 KIAA0319L LPAR1 MICALL1 NADK NEURL1B PCBD1 PHAF1 PML PPWD1 PTPN23 RABL3 SLC39A14 SMARCA1 SPRYD7 STARD13 UIMC1
Column: FEBS-292-2688-s001.pdf-17-PDHX; FEBS-292-2688-s001.pdf-17-ENSG00000110435

Genes (31): BOD1L1 C3orf38 CCDC93 CDK15 DDX51 DGCR2 ECI2 EXOC3 FNDC3A GFPT1 IMP3 LRRK1 MT1E NAP1L1 PSMD9 RAP1A RFC2 RIN1 RNF26 SH2B3 SLC4A2 SLC9D1 SMTN SNAP23 STAT5B TBC1D8B TMEM245 UBL3 UTP3 XPO7 ZBTB21
Column: FEBS-292-2688-s001.pdf-18-CHAMP1; FEBS-292-2688-s001.pdf-18-ENSG00000198824

Genes (31): ANO6 B4GALT3 DENND6A GINS1 GPI HNRNPAB KIAA1671 MAN2A1 MEA1 MSTO1 NCBP3 NIPA1 NTN1 PABIR2 PPIE RCC1 SH3BP5L SNAPC1 SPART SRD5A1 TBC1D2 TCEA1 TMA16 VAMP3 VAT1 VPS13A WDR20 WNT5A ZFP36L1 ZFTRAF1 ZRANB1
Column: FEBS-292-2688-s001.pdf-19-CLCN3; FEBS-292-2688-s001.pdf-19-ENSG00000109572

Genes (31): ADARB1 ALAD ALPK2 ATF1 COG8 DAGLB DEF6 DHX15 DNAJC13 DOCK2 E2F7 EXOC8 HYI IMPDH1 IPO5 IRS2 MSL2 NDFIP2 NUDT16 NXPE3 PGS1 POLA1 PPME1 REEP3 SCYL2 SLCO4A1 STAG2 TMEM41B TRMT2A WIPI1 ZBTB44
Column: FEBS-292-2688-s001.pdf-20-CAMKK2; FEBS-292-2688-s001.pdf-20-ENSG00000110931

Genes (29): BCL9L CAP2 CAVIN3 CIRBP CTNNA1 DDX18 FAM50A FLCN GID4 GOSR2 GPATCH4 HARS2 HPCAL1 MKRN2 MRPL11 NAA38 NRIP1 NT5DC3 PAQR3 PTPRF PYGO2 RC3H2 SLC25A17 SOCS5 TACC1 TBCEL TIMM44 WIPF1 ZBTB10
Column: FEBS-292-2688-s001.pdf-21-CDC25A

Genes (30): BCL9L CAP2 CAVIN3 CIRBP CTNNA1 DDX18 FAM50A FLCN GID4 GOSR2 GPATCH4 HARS2 HPCAL1 MKRN2 MRPL11 NAA38 NRIP1 NT5DC3 PAQR3 PTPRF PYGO2 RC3H2 SARS1 SLC25A17 SOCS5 TACC1 TBCEL TIMM44 WIPF1 ZBTB10
Column: FEBS-292-2688-s001.pdf-21-ENSG00000164045

Genes (31): AGGF1 AIFM2 ARL4C CAVIN2 CD46 CDC45 CEP95 CRAT CYBRD1 DEGS1 DENND5A EMP3 HNRNPLL IDI1 IDS IRAK4 MIA2 MIS12 MRPL32 NCOA3 OCRL OGFOD3 PHC3 PKMYT1 POMGNT1 PSME3IP1 PTTG1IP SAPCD2 SNRPA1 SPSB1 UQCRH
Column: FEBS-292-2688-s001.pdf-22-COPS5; FEBS-292-2688-s001.pdf-22-ENSG00000121022

Genes (31): AP3D1 ARAP3 AURKA DNAJC9 EMP2 FLRT2 ITGB4 JRK LANCL2 LMF2 MCM2 MIDN MSH2 NUP43 PLPP2 POP4 PRDM5 PSMD2 PTPN18 PUM2 RANBP10 SCD5 SFXN1 ST3GAL2 STXBP6 TFCP2L1 TNFAIP1 TRABD TRAF6 XRCC2 YWHAZ
Column: FEBS-292-2688-s001.pdf-23-ASPM; FEBS-292-2688-s001.pdf-23-ENSG00000066279

Genes (31): ADM AHNAK2 AKIP1 APP B4GALT1 C12orf75 CAV2 CCDC97 CEP170B CLDND1 CNOT1 DOCK7 EPS8 FAM20B FRMD4A GATC HAUS5 KDM4B MAGOHB MT2A MYBL1 NRSN2 NSRP1 PDAP1 PGAM5 PNO1 RABEP1 S100A11 SFN SUCO TMEM101
Column: FEBS-292-2688-s001.pdf-24-PLEK2; FEBS-292-2688-s001.pdf-24-ENSG00000100558

Genes (30): ADORA2B BCORL1 BMP1 C19orf12 CAPZA1 CCNH CHST15 CLDN12 COL7A1 DCAF17 EIF2S3 FANCD2 GUF1 HMG20B HYCC1 IER2 INPP5A JPT1 LASP1 LYPD6 NCAPH2 NCBP1 PDPR PIEZO1 POGLUT3 POLR2A SIGMAR1 SLC38A2 SLC7A6OS WFS1
Column: FEBS-292-2688-s001.pdf-25-FBXL5; FEBS-292-2688-s001.pdf-25-ENSG00000118564

Genes (31): ATP5F1B BEND7 CD63 CHD7 CTSL DSCC1 EIF2AK2 FN3KRP GTF3C4 HPS5 HSPD1 IFIT3 ISCA1 LYRM7 MCMBP MKRN1 MRE11 NBEAL1 PARG PATL1 PHACTR2 RAC2 RBL2 RPL27A SGCB SGMS2 SNRPB2 TCOF1 ZKSCAN8 ZNF268 ZNF827
Column: FEBS-292-2688-s001.pdf-26-RFFL; FEBS-292-2688-s001.pdf-26-ENSG00000092871

Genes (31): ARMCX1 ATG14 BEX3 BLCAP C19orf47 DNAJC7 DYNC1LI2 FAABTP GAS6 LOX MANEA NEMF NPEPPS NSD1 OAT PIGC RAD21 RINT1 RSBN1L RTN4 TCHP TGFBR3 THSD4 TMEM41A USP20 VTI1B WARS1 WASHC5 WRN ZDHHC13 ZNF488
Column: FEBS-292-2688-s001.pdf-27-PEA15; FEBS-292-2688-s001.pdf-27-ENSG00000162734

Genes (31): ADD2 ARHGAP1 ARID4A CALD1 CD58 CDC42BPA CEP135 CPT1A CWF19L1 DDX60L DMPK ELMOD2 EVA1A FAM216A GAS2L3 IPMK LPCAT4 NSUN5 PANK2 PPP1CB PRKAB2 RSBN1 SAE1 SREK1 TANC1 TBCA TMPO TRMT61A ZBTB41 ZDHHC12 ZFP36L2
Column: FEBS-292-2688-s001.pdf-28-ARL14EP; FEBS-292-2688-s001.pdf-28-ENSG00000152219

Genes (31): AEBP2 AGO2 AIF1L ASNS BTRC CACHD1 COG2 FAM219A FOXA2 HIF1AN KIF16B NT5DC1 OSTC PARPBP PINK1 PLXNA3 PPP1R13L RASAL2 SEC23IP SECISBP2L STXBP1 TM4SF1 TOR1B TUBA4A UBE2G1 UGCG WDFY2 WDR48 ZCCHC24 ZNF462 ZNF740
Column: FEBS-292-2688-s001.pdf-29-ETAA1; FEBS-292-2688-s001.pdf-29-ENSG00000143971

Genes (31): AIG1 ANKS6 ARPP19 ATOX1 CDKN1B CUL5 GAN GMEB2 HECTD3 HYAL2 IQGAP3 IREB2 L2HGDH LRRC41 MICALL2 MLLT1 MRPL18 MVP MYL9 NT5DC2 PAFAH1B1 PFN2 PLOD2 PON2 QRSL1 RAB3GAP2 RHBDD1 SEZ6L2 SPIN3 TMEM65 TRIOBP
Column: FEBS-292-2688-s001.pdf-30-MAVS; FEBS-292-2688-s001.pdf-30-ENSG00000088888

Genes (31): ATP2B4 C2CD3 CIPC CLGN DHX38 EDEM1 ELOVL1 FOXRED2 GGCX GPR176 IDH3B KATNA1 NAA40 NDRG1 NLN PACSIN3 PDE10A PDS5A POP1 RARS2 TFDP2 THEM4 TIMP1 TP53BP2 TRMT6 TTC17 TTLL7 USP33 ZBTB5 ZNF587 ZNF841
Column: FEBS-292-2688-s001.pdf-31-HAUS6; FEBS-292-2688-s001.pdf-31-ENSG00000147874

Genes (31): ANP32B ARL2BP ATAD3B CDC42EP3 CLCN5 CYP4V2 DBN1 DNAJC10 ELAC2 GATD1 GCDH GOLM1 HSDL2 ICE1 ID1 IDH2 ITPR3 KATNB1 KIF7 LSM6 MIS18A NLRP1 PDZD8 PSEN2 RBMXL1 STIM1 TMBIM6 TPM1 TXNIP VPS35 ZNF532
Column: FEBS-292-2688-s001.pdf-32-NINJ1; FEBS-292-2688-s001.pdf-32-ENSG00000131669

Genes (31): ACSS2 ACTR1B ANKRD10 ANKRD26 BNIP3L CORO2B CXXC5 DAP DDX19A DGKZ DPYSL2 FKRP ITPKB KAZN KCTD9 LMAN2L LRRC8A LRRFIP1 NRGN PARP12 PCBP4 SCARB1 SH3D19 SHISA2 SYAP1 TCP11L1 TMEM205 TSPAN4 UBE3C WWP2 ZNF770
Column: FEBS-292-2688-s001.pdf-33-TNFRSF12A; FEBS-292-2688-s001.pdf-33-ENSG00000006327

Genes (31): ATXN1L C1GALT1 CCDC88C CHMP2A ELF1 FBXO38 GLIS3 HELLS IFT52 INSIG1 LRSAM1 MAFF MAX MCM10 MESD NFATC2 NINL NKAP NT5E PDE4D PSD3 SEMA3B SKAP2 TANK TGFBR1 THAP5 TNK2 UBE2Q2 UFC1 USP25 YWHAG
Column: FEBS-292-2688-s001.pdf-34-TRAPPC1; FEBS-292-2688-s001.pdf-34-ENSG00000170043

Genes (30): ADAMTS6 ARHGAP26 CCDC85B CHAF1A CHFR CSRP1 CTNNBIP1 DHCR7 DNAL1 DRC4 ETFDH GPRC5A HOXB9 MINDY2 NLK NNT OSGIN1 PFKFB4 PLA2G12A POMT1 PRKACA SF3B1 SNTB2 STT3B TANGO6 THAP11 TMEM250 TRIQK VPS16 ZNF654
Column: FEBS-292-2688-s001.pdf-35-NCS1; FEBS-292-2688-s001.pdf-35-ENSG00000107130

Genes (31): AGPAT4 ARHGAP17 ARL2 ATXN3 ATXN7L3B CAPRIN2 CLSTN3 CREB3L1 DCUN1D1 DNM1 EEF1AKMT2 EXOSC6 FAM222B HSPE1 MAMLD1 MT-CO3 MYBL2 NFYA PDE4A PIMREG RAB29 RCAN1 SLC11A2 SLC2A3 SORD TGIF2 WDR76 ZBTB45 ZNF367 ZNF438 ZNF566
Column: FEBS-292-2688-s001.pdf-36-ZNF107

Genes (30): AGPAT4 ARHGAP17 ARL2 ATXN3 ATXN7L3B CAPRIN2 CLSTN3 CREB3L1 DCUN1D1 DNM1 EEF1AKMT2 EXOSC6 FAM222B HSPE1 MAMLD1 MYBL2 NFYA PDE4A PIMREG RAB29 RCAN1 SLC11A2 SLC2A3 SORD TGIF2 WDR76 ZBTB45 ZNF367 ZNF438 ZNF566
Column: FEBS-292-2688-s001.pdf-36-ENSG00000196247

Genes (31): ALDH16A1 ANKRD40 BTBD3 CARMIL1 CEMIP2 CNTNAP1 COMMD2 COX15 CRNKL1 DECR1 ENOX2 EVI2A FERRY3 GOLGA8B IL6R LIMA1 NCOR2 NIPSNAP3A NUDT19 NUP54 RELCH RNF169 ROR1 S100A6 SATB1 TBC1D5 TIMM8A TINAGL1 TOPORS UNC93B1 WDR37
Column: FEBS-292-2688-s001.pdf-37-MT-ND4L; FEBS-292-2688-s001.pdf-37-ENSG00000212907

Genes (31): ADGRV1 ARL4A ATG101 CCDC91 CEP120 COL1A1 EEA1 FAM168A GDAP1 GFOD2 GPT2 IL7R INPP5F INSYN2B LAP3 MCM8 MED28 MEGF8 NOP14 NPTN NUDT21 ODR4 PRDX5 RCOR1 RNF121 SNX18 TK1 UBE2R2 VPS50 ZGRF1 ZNF672
Column: FEBS-292-2688-s001.pdf-38-ZFP90; FEBS-292-2688-s001.pdf-38-ENSG00000184939

Genes (30): AGA ALDH6A1 CDYL CSF1 DDX59 DHRS7 DTX3L EEF1A2 EIF2AK3 FAM3C GCLM HCLS1 KCTD7 KIAA1217 MET NEDD4L NFIC PLEKHA3 PLEKHH1 POLR3K QSOX1 RALBP1 SEMA3C SLC14A1 SLC41A2 STK17A STRADB TOP1MT TSKU ZNF518B
Column: FEBS-292-2688-s001.pdf-39-NQO1; FEBS-292-2688-s001.pdf-39-ENSG00000181019

Genes (31): AKR1B1 ANXA3 APMAP ATAD2 CAMK4 CDKN2C COLGALT1 DMXL2 EGFL7 GALNS GTF2H5 HLA-B ITGB2 LRRC8C MAD2L2 MAT2B MELTF MOB3C MOV10 MTIF3 NECTIN1 PPARA PPP3R1 PRRC2C RAB5A RP9 RUFY3 SEMA6B TTC33 VDAC1 ZNF777
Column: FEBS-292-2688-s001.pdf-40-FBLIM1

Genes (30): AKR1B1 ANXA3 APMAP ATAD2 CAMK4 CDKN2C COLGALT1 DMXL2 EGFL7 GALNS GTF2H5 ITGB2 LRRC8C MAD2L2 MAT2B MELTF MOB3C MOV10 MTIF3 NECTIN1 PPARA PPP3R1 PRRC2C RAB5A RP9 RUFY3 SEMA6B TTC33 VDAC1 ZNF777
Column: FEBS-292-2688-s001.pdf-40-ENSG00000162458

Genes (30): AGRN ARSJ BACE2 BAHCC1 CTPS2 EDC4 FHL1 FSTL1 FZD7 HIBADH HMGN2 INPP4B IPPK IRX3 LGALS3 LRP8 METTL4 MITF MSMO1 NOL11 OGFRL1 PCNX2 RAB12 RPAIN SEC24A STPG1 TBC1D8 TERF1 TICAM1 TNFSF12
Column: FEBS-292-2688-s001.pdf-41-HIPK1; FEBS-292-2688-s001.pdf-41-ENSG00000163349

Genes (31): APBB1IP C9orf85 CD59 CPT2 DCAKD FAM204A FBN1 FLNC GRAMD1B HDAC10 HNRNPF ITPR1 KATNAL1 KLHL29 MALT1 MAPKAPK3 MCAT MEAK7 PHF6 PLXNA2 POP5 PRKCD SLC25A10 SLC9A8 TRIM6 WDR54 ZNF253 ZNF3 ZNF324 ZNF473 ZWILCH
Column: FEBS-292-2688-s001.pdf-42-G6PD; FEBS-292-2688-s001.pdf-42-ENSG00000160211

Genes (31): ARHGEF28 ATOSB AZI2 BCL2L11 CCBE1 CUX1 DNMT3A DNPEP EGFR EPN2 FAM76B GPR161 IL1RAP INPP1 KCNN4 LTBP1 MTIF2 NAV1 NIPSNAP2 RHOBTB3 RHOT1 RHPN2 SEC22B SH3PXD2A SIAH1 SKI SLC35F3 SNX29 SYNPO ZNF385A ZNF605
Column: FEBS-292-2688-s001.pdf-43-CARS2; FEBS-292-2688-s001.pdf-43-ENSG00000134905

Genes (31): ANKS3 CD47 CEP250 CRLS1 CSNK1G1 DNAJC2 GALNT11 GGCT GPSM1 GTF2E2 HMGN3 ILDR2 ILKAP KITLG LGALS3BP LITAF LSS MCM6 NAGLU PCGF3 POLR2C PVR RAP1GAP2 RBM27 RHOC SCML1 SPATA33 ST6GALNAC4 TCAIM TRIM5 UBL4A
Column: FEBS-292-2688-s001.pdf-44-SLC22A5; FEBS-292-2688-s001.pdf-44-ENSG00000197375

Genes (31): ADD1 APRT CCN1 CCND1 CSNK2A2 DNPH1 DUSP5 EFCAB11 EFCAB14 FADS3 FKBP5 GALNT2 GJA3 GRPEL2 HAUS4 LPIN1 LRP5 MBP MED6 MT-ND4 MTHFSD NRP1 RPGRIP1L SQOR STK10 STXBP4 TACSTD2 UHMK1 UHRF1 UNC119B ZNF205
Column: FEBS-292-2688-s001.pdf-45-RTL8C

Genes (30): ADD1 APRT CCN1 CCND1 CSNK2A2 DNPH1 DUSP5 EFCAB11 EFCAB14 FADS3 FKBP5 GALNT2 GJA3 GRPEL2 HAUS4 LPIN1 LRP5 MBP MED6 MTHFSD NRP1 RPGRIP1L SQOR STK10 STXBP4 TACSTD2 UHMK1 UHRF1 UNC119B ZNF205
Column: FEBS-292-2688-s001.pdf-45-ENSG00000134590

Genes (31): ARTN C1orf21 CERCAM CRYZ CYP1B1 DNAJB5 GAA GAD1 GALM GNL3 HERC5 IFIT2 MAP3K9 MPP2 MT-CYB NCKAP5L PAM PAQR5 PEBP1 PLBD2 PPP1R13B PRPF38A PTGR1 PTPN14 R3HCC1 SARDH SAT2 SLC46A3 TSPAN12 TTC39C ZSCAN22
Column: FEBS-292-2688-s001.pdf-46-TRAF5

Genes (30): ARTN C1orf21 CERCAM CRYZ CYP1B1 DNAJB5 GAA GAD1 GALM GNL3 HERC5 IFIT2 MAP3K9 MPP2 NCKAP5L PAM PAQR5 PEBP1 PLBD2 PPP1R13B PRPF38A PTGR1 PTPN14 R3HCC1 SARDH SAT2 SLC46A3 TSPAN12 TTC39C ZSCAN22
Column: FEBS-292-2688-s001.pdf-46-ENSG00000082512

Genes (31): ARHGAP29 ARPC5 DCLRE1A DENND2B E2F8 EBAG9 GPR3 HASPIN IL13RA1 LACC1 LMLN MAPKAPK5 MARCHF4 MED29 MT-ND3 NR2F2 PHLPP2 RAB3IL1 RAC3 RMND5A RUSC2 SIM2 SLC41A1 SNTB1 SORT1 SPATS2 STAG1 TENM3 TNS1 VEGFA ZNF891
Column: FEBS-292-2688-s001.pdf-47-C8orf82

Genes (30): ARHGAP29 ARPC5 DCLRE1A DENND2B E2F8 EBAG9 GPR3 HASPIN IL13RA1 LACC1 LMLN MAPKAPK5 MARCHF4 MED29 NR2F2 PHLPP2 RAB3IL1 RAC3 RMND5A RUSC2 SIM2 SLC41A1 SNTB1 SORT1 SPATS2 STAG1 TENM3 TNS1 VEGFA ZNF891
Column: FEBS-292-2688-s001.pdf-47-ENSG00000213563

Genes (30): ADAMTSL1 ARHGEF19 ARL6 BMP4 C11orf24 C5 CASP4 CBX1 CEBPG CGRRF1 CLSTN1 EIF4EBP2 IL1RAPL1 ITM2C MAP1B MTURN PARP8 PLCE1 PPCS PRDM8 PRSS12 PTGFRN RRAS SAR1B SGTB SLC25A33 TIPIN TMED9 TMEM40 TRIM41
Column: FEBS-292-2688-s001.pdf-48-ATP8B1; FEBS-292-2688-s001.pdf-48-ENSG00000081923

Genes (31): ABCA2 ABCA3 ABL2 ABTB1 ANKRD30A ATP11C BHLHE40 CAMK1D CAV1 CCAR2 CEP85L EDEM3 IFIH1 IGFBP4 KAT2B LSM5 MTF2 MTMR9 MYEOV POLR1B PRMT2IP PTGFR PTPRJ RABGAP1 RASEF RNF144B SETD6 SMYD3 SNN SPRY2 ZNF254
Column: FEBS-292-2688-s001.pdf-49-ATG2B; FEBS-292-2688-s001.pdf-49-ENSG00000066739

Genes (30): ABHD14A ANP32A ARHGAP30 BIRC2 C1orf226 COPS7A CYFIP2 DAB2 DENND1B F2R FCHO2 FNBP1 GALNT7 GDPD5 GPR17 GSDME IKBKG LSR MROH1 PACC1 PAN3 PDCD2L RELL1 SLC6A9 SYTL4 TDRKH TGFBR2 TNRC6C ZC3H11A ZNF16
Column: FEBS-292-2688-s001.pdf-50-E2F1; FEBS-292-2688-s001.pdf-50-ENSG00000101412

Genes (31): ABCC2 ABCD1 AFAP1 AMDHD2 ANKHD1 AP1S3 ARHGAP40 ARRB1 BOC CAPN2 CTSV DDB2 DNAJB2 DTNA FAH FAM171B GALNT10 HS1BP3 IGF2BP3 LAMA3 MAP4K4 MAPK6 MGST1 N4BP2 NUAK1 PARP10 PSIP1 SCARF2 SREBF1 TLE3 TMEM53
Column: FEBS-292-2688-s001.pdf-51-B4GALT2; FEBS-292-2688-s001.pdf-51-ENSG00000117411

Genes (31): ARHGEF4 ATP6V0A4 BMP2K C8orf58 CARD19 DPY19L4 ELOVL5 EPB41L1 EPB41L5 FGD1 FRY FZD8 GLIPR1 HDAC5 IDH1 MAPK13 MOCS1 NEGR1 PRKAG2 PXDN RHBDF1 RMND5B SLC16A2 SLCO1B3 SPRY4 STEAP2 SYNE1 TRIM16 YOD1 ZFHX3 ZNF681
Column: FEBS-292-2688-s001.pdf-52-AGPAT3; FEBS-292-2688-s001.pdf-52-ENSG00000160216

Genes (31): ADCY7 AGFG2 ANK2 B4GALT6 CDK2AP1 CRYL1 DNAJC16 FBXO25 FLG FRAS1 GFPT2 HIRIP3 ITGB5 MARCKSL1 MRAS MT1X NATD1 NTHL1 OSBPL8 RAPGEF2 RDH10 RMI2 SLC45A3 SMIM29 SNRK TRIM66 TXNRD3 U2SURP UBTD2 UCP2 ZNF92
Column: FEBS-292-2688-s001.pdf-53-DBNDD1; FEBS-292-2688-s001.pdf-53-ENSG00000003249

Genes (30): ADGRL2 APBB1 CAMKK1 CCNE1 CCSAP EYA3 GDF11 HECW2 HNMT IFT22 KCTD12 LMCD1 MGAT5B PALLD PCMTD2 PLS3 RBBP4 RNF207 SERINC3 SMARCC1 SREBF2 ST3GAL3 STK35 TBC1D12 TK2 TPST2 TSPAN6 UBN2 ZBTB38 ZCRB1
Column: FEBS-292-2688-s001.pdf-54-SNX17; FEBS-292-2688-s001.pdf-54-ENSG00000115234

Genes (31): ASIC1 ASS1 CLN5 DMAC1 ECHDC3 EML2 FHL2 FIGN GABBR2 GALC GAMT GCNT1 HSDL1 INTS14 ITGBL1 KANK1 LDLR LETM2 MPP4 MYO1D NPAS2 NR2C2AP OSBP2 PANX2 PBXIP1 RAB36 RBM22 REEP6 SERTAD2 SP6 STK39
Column: FEBS-292-2688-s001.pdf-55-EVI2B; FEBS-292-2688-s001.pdf-55-ENSG00000185862

Genes (30): COL27A1 CYBA DCLRE1C DNASE2 EIF4E3 ENDOD1 ERO1B IFIT1 KCTD18 KSR1 MAFK MT-ATP6 NEK6 NFIX NFKBIZ P2RX5 PDZD2 PRIM1 RASSF4 SCARA3 SLC35E4 SLC9A7 SLITRK5 SMAGP TANC2 TENM2 THRB TMEM108 ZEB2 ZNF286A
Column: FEBS-292-2688-s001.pdf-56-SGMS1

Genes (29): COL27A1 CYBA DCLRE1C DNASE2 EIF4E3 ENDOD1 ERO1B IFIT1 KCTD18 KSR1 MAFK NEK6 NFIX NFKBIZ P2RX5 PDZD2 PRIM1 RASSF4 SCARA3 SLC35E4 SLC9A7 SLITRK5 SMAGP TANC2 TENM2 THRB TMEM108 ZEB2 ZNF286A
Column: FEBS-292-2688-s001.pdf-56-ENSG00000198964

Genes (30): ANOS1 ARID3A ARRDC3 B4GALNT1 BTF3 CKB DCTPP1 DOLK DYRK3 EEIG1 GINS4 GLUL ICA1 IL11 IL15RA LMO7 MBLAC2 MT-ND1 MYO18A NFATC1 PAIP2B PDLIM2 PFKFB3 PIK3CG RAB30 RNF40 RPIA TBC1D9 UCKL1 ZBED6
Column: FEBS-292-2688-s001.pdf-57-FHOD3

Genes (29): ANOS1 ARID3A ARRDC3 B4GALNT1 BTF3 CKB DCTPP1 DOLK DYRK3 EEIG1 GINS4 GLUL ICA1 IL11 IL15RA LMO7 MBLAC2 MYO18A NFATC1 PAIP2B PDLIM2 PFKFB3 PIK3CG RAB30 RNF40 RPIA TBC1D9 UCKL1 ZBED6
Column: FEBS-292-2688-s001.pdf-57-ENSG00000134775

Genes (31): APCDD1L APOBEC3B CA13 CPT1C DOK3 HCN4 IGFBP6 MED13L MGAT4A MMP19 MT-ND2 MTHFD2 NACC2 PHLDB2 PPP2R2C PYGL RANGRF RBM38 RHPN1 RNF19A RTL8B SCN5A SLC1A1 SLC8B1 SRSF4 STK33 STON2 TBC1D32 TIAM1 WNT7B ZNF354C
Column: FEBS-292-2688-s001.pdf-58-SDC3

Genes (30): APCDD1L APOBEC3B CA13 CPT1C DOK3 HCN4 IGFBP6 MED13L MGAT4A MMP19 MTHFD2 NACC2 PHLDB2 PPP2R2C PYGL RANGRF RBM38 RHPN1 RNF19A RTL8B SCN5A SLC1A1 SLC8B1 SRSF4 STK33 STON2 TBC1D32 TIAM1 WNT7B ZNF354C
Column: FEBS-292-2688-s001.pdf-58-ENSG00000162512

Genes (31): ARID3B CD274 CILK1 CORO1A DCAF16 DENND2C FMNL1 FRMPD3 GINS3 KDM3A MCC MCTP1 NDUFAF5 NIPAL1 NSMCE2 OSBPL1A P4HA2 PDE11A PPTC7 PURB RMDN3 RPP25 RTEL1 SEPHS2 SMPD1 SP5 SRC TEC TFPI TMEM44 TSPAN14
Column: FEBS-292-2688-s001.pdf-59-TNFAIP3; FEBS-292-2688-s001.pdf-59-ENSG00000118503

Genes (31): ADAM12 ADAMTS15 AP1G2 ATP13A3 BAZ2B CARHSP1 CCDC169 CCDC28A CENPH CEP19 CPED1 CREB5 DPY19L3 DUSP1 EPCAM FAM131A GNAO1 GPR155 IQSEC2 ITGA2 NHSL3 OPLAH PER3 PITPNM3 PLEKHN1 PROS1 PSPN RGS20 SRP14 TAF4B ZIC2
Column: FEBS-292-2688-s001.pdf-60-RPL13AP20; FEBS-292-2688-s001.pdf-60-ENSG00000234498

Genes (30): AKAP12 ARRDC2 B4GALT5 CDCA7 CHRAC1 ECM1 EPN1 FBXL2 FUCA1 GSN HSD3B7 IL1R1 KALRN LBHD1 LIMS2 LRATD2 MNS1 MPV17 OPHN1 PCBD2 PEX11B PEX5 PLEKHA8 PLXNA1 RAB24 RICTOR SLC25A43 SMARCD3 SUCLG2 TFPI2
Column: FEBS-292-2688-s001.pdf-61-GLI2; FEBS-292-2688-s001.pdf-61-ENSG00000074047

Genes (30): ADORA1 ANK3 AQR ARL8A ATL1 CABLES1 CD55 CEP170 CLDN11 COBLL1 COLGALT2 CPOX EME2 GSPT2 HLA-B HPSE HR NAV3 NOG PCDHB16 PDK1 PID1 PLXDC2 PPIC SEMA3E TFAP2C TMC7 TSPAN33 ZNF699 ZNF844
Column: FEBS-292-2688-s001.pdf-62-FOXO4; FEBS-292-2688-s001.pdf-62-ENSG00000184481

Genes (29): ADPRHL1 BMPER CA8 CADPS2 DSE ELK3 FAM161B FIBCD1 IFTAP LIMD2 LTBP3 MARCHF8 MRPS6 NAP1L5 NRP2 OBSCN PLCD3 PNMA2 RAD51AP1 SEMA4D SPICE1 STARD4 TADA3 TDRD7 THOC6 TMEM144 TRIM52 XIRP2 ZNF804A
Column: FEBS-292-2688-s001.pdf-63-DSP; FEBS-292-2688-s001.pdf-63-ENSG00000096696

Genes (31): ACOT11 ALDH2 C8orf33 CD82 CDKL1 COL6A1 CTSC ESAM GREB1L HERPUD1 IGFBP3 INAFM2 LZTFL1 MAP3K15 MFGE8 MNMIP1 MRPL53 NAV2 OSBPL5 PARP9 RAP2B RBPMS SH3BP5 SLC4A3 SYTL3 TGFA TTC39B TUBG2 VEGFC ZSCAN18 ZSWIM5
Column: FEBS-292-2688-s001.pdf-64-TRIB2; FEBS-292-2688-s001.pdf-64-ENSG00000071575

Genes (30): ALDH1A3 BBS5 BTBD19 COL4A4 COL8A1 DHCR24 ECHDC2 EPHB2 EPHX4 G0S2 GPC6 HS3ST1 LZIC MAGEE1 MAOA MPP7 NANOS1 NME4 OSR1 PGPEP1 PLAT RHOBTB1 SEMA7A TCN2 TGM2 TLR4 TRAF3IP2 TTL USP28 ZNF687
Column: FEBS-292-2688-s001.pdf-65-CSF2RA; FEBS-292-2688-s001.pdf-65-ENSG00000198223

Genes (31): ACBD7 AP4S1 C21orf91 CHST4 CLMB COL4A5 CSPG4 DGKA EVA1C EVC GNG7 HTRA1 IER5L IMPA1 LIMCH1 MAP3K21 MILR1 PAPPA PMEPA1 PPM1H RAB14 RASSF5 RIGI SLC29A4 SNAI2 SRPX2 SWSAP1 TMTC4 TNC TNFRSF10D TSEN15
Column: FEBS-292-2688-s001.pdf-66-TMEM80; FEBS-292-2688-s001.pdf-66-ENSG00000177042

Genes (31): ALPK1 ARMH4 AUH CASP3 CFAP263 CLMP COL12A1 CYTH4 FBXL13 GTF2H2C_2 HMGN5 HOXB3 IL31RA ITGB3 KBTBD3 KCNK1 LAPTM5 LHX4 MICA NINJ2 NLGN1 PKIA REEP1 RORB RPS6KA2 SFXN2 SLC37A1 SMPDL3A SPACA9 TMEM187 TPP1
Column: FEBS-292-2688-s001.pdf-67-TSG101

Genes (29): ALPK1 ARMH4 AUH CASP3 CFAP263 CLMP COL12A1 CYTH4 FBXL13 HMGN5 HOXB3 IL31RA ITGB3 KBTBD3 KCNK1 LAPTM5 LHX4 NINJ2 NLGN1 PKIA REEP1 RORB RPS6KA2 SFXN2 SLC37A1 SMPDL3A SPACA9 TMEM187 TPP1
Column: FEBS-292-2688-s001.pdf-67-ENSG00000074319

Genes (28): ACOX2 AKTIP ALS2CL ARHGAP22 BDH1 CLDN7 DENND6B FAM86B1 FKBP7 FSTL3 FTO GABPB2 JADE2 LHFPL4 LIPH LRP1 MT-ATP8 MYOM3 OPN3 PARD6A PLPP3 RGMB SCD SCFD1 SKA2 SOD3 SRRM3 TUBB4A
Column: FEBS-292-2688-s001.pdf-68-IQCG

Genes (27): ACOX2 AKTIP ALS2CL ARHGAP22 CLDN7 DENND6B FAM86B1 FKBP7 FSTL3 FTO GABPB2 JADE2 LHFPL4 LIPH LRP1 MYOM3 OPN3 PARD6A PLPP3 RAB5B RGMB SCD SCFD1 SKA2 SOD3 SRRM3 TUBB4A
Column: FEBS-292-2688-s001.pdf-68-ENSG00000114473

Genes (30): AKR1E2 ALDH3B1 ANKRD13A ATP5MG BIN1 C6orf132 CCDC90B CYP2J2 EIF4E2 F2RL1 FABP5 FAM234B FSCN1 GPR153 HSPG2 KIAA1755 LZTS2 MAP3K14 NEK11 PALM2AKAP2 PCDHB2 PDLIM4 PRDM11 RNF182 SESN3 SLC20A1 SNAP91 TFAP2A TIMP4 TMEM184A
Column: FEBS-292-2688-s001.pdf-69-NRG1; FEBS-292-2688-s001.pdf-69-ENSG00000157168

Genes (30): ACSS1 BANK1 CATSPERZ CFDP1 CMTM3 EBI3 FDFT1 FN1 GPR19 GPR35 H6PD HMOX1 LPXN LTBP2 NES NOTCH3 NREP PDE4B PEAR1 PROCR PTPRB RSL24D1 SDC2 SELPLG SRPK2 SSC5D STC1 TMSB15B VASH1 ZNF385B
Column: FEBS-292-2688-s001.pdf-70-HMCN1

Genes (29): ACSS1 BANK1 CATSPERZ CFDP1 CMTM3 EBI3 FN1 GPR19 GPR35 H6PD HMOX1 LPXN LTBP2 NES NOTCH3 NREP PDE4B PEAR1 PROCR PTPRB RSL24D1 SDC2 SELPLG SRPK2 SSC5D STC1 TMSB15C VASH1 ZNF385B
Column: FEBS-292-2688-s001.pdf-70-ENSG00000143341

Genes (30): ANKAR ANKRD52 CCNYL1 CDK18 CFAP58 DNAH11 FAM13C FGF5 FN3K GFRA1 GOLGA7B HS6ST3 KLF7 KRT81 LRP2BP MAST4 PDE2A PRCD RASGRF1 SEMA6A SHISAL1 SLAMF7 SLC37A2 SRPX TMEM156 TTYH2 VEPH1 VSIG1 ZBED3 ZNF608
Column: FEBS-292-2688-s001.pdf-71-ADGRB2

Genes (31): ANKAR ANKRD52 CCNYL1 CDK18 CFAP58 DNAH11 FAM13C FGF5 FN3K GFRA1 GOLGA7B HS6ST3 KLF7 KRT81 LRP2BP MAST4 MCAM PDE2A PRCD RASGRF1 SEMA6A SHISAL1 SLAMF7 SLC37A2 SRPX TMEM156 TTYH2 VEPH1 VSIG1 ZBED3 ZNF608
Column: FEBS-292-2688-s001.pdf-71-ENSG00000121753

Genes (30): ABCG2 ANXA5 B4GALT4 CACUL1 CCDC146 CDK5R2 DEPDC7 EGR1 ELFN2 FGF1 FGF13 FILIP1L ICAM1 IFI16 MDK NMNAT2 NOXA1 PLEKHA6 RBM43 RGS9 SDC4 SECTM1 SH3PXD2B SOCS2 STEAP1 SYNJ2BP TCAF2 THEMIS2 UBA7 ZNF563
Column: FEBS-292-2688-s001.pdf-72-SPEG

Paper: PMC12103066 (part 1 of 3)
